Paper: PMC12205347
Gene lists read by software from the paper's tables and supplementary files (Rummagene). Names were converted to human gene symbols, whatever the organism studied; row order is not kept.

Column: mmc4.xlsx-Sheet1-Table_S3_The_top_10_marker_genes_for_each_GC_type
Genes (37): AMH ATF3 CCNO CD99 CEL CHRDL1 COL12A1 CRIP1 CYP1B1 DYNC1I1 EMCN EMP1 FABP5 GPR149 HBEGF HSD11B2 KCNAB1 KIAA0040 MME NEXN NGFR NRG3 PCP4 POSTN PTGFR RSPO3 SCG2 SERPINB2 SHISA9 SLC22A31 SLC5A5 SNX22 SYBU TMEM72 TRIM14 TWIST1 VGLL3

Column: mmc7.xlsx-Sheet1-Table_S6_DEGs_in_the_HF-GC_and_PHF-GC_groups
Genes (982): A2ML1 AACS ABCA1 ACAT2 ACER3 ACLY ADAM10 ADAMTS1 ADAMTS15 ADAMTS3 ADAMTS9 ADCYAP1R1 ADGRD2 ADGRG1 ADGRG2 ADNP AFF2 AGGF1 AGO3 AGPAT5 AKAP1 AKAP11 AKR1D1 ALB ALDH2 ALDOB AMH ANGPT2 ANGPTL4 ANK3 ANKH ANKRD17 ANKRD28 ANKRD44 ANO1 ANP32E APC APOA1 APPL2 AR ARF1 ARG2 ARHGAP12 ARHGAP18 ARHGAP21 ARHGAP24 ARHGAP40 ARHGAP42 ARHGAP8 ARHGEF10 ARHGEF28 ARID1B ARID2 ARL1 ARL8B ARPP21 ARRDC3 ASCL2 ASPH ASPM ATF7IP ATL2 ATP10A ATP5F1E ATP5IF1 ATP6AP1 ATP6V1G1 ATP8A1 ATRNL1 BACE2 BAMBI BAZ2B BBS5 BCAR1 BCAT1 BCL11A BCL2 BCL2L10 BCLAF1 BDP1 BEND4 BIRC5 BLVRA BMPR1B BNC2 BRD1 BRWD3 BTBD8 BTC BTG1 BZW1 C11orf96 C12orf57 C8orf34 CA10 CACHD1 CACNA1C CACNA2D2 CACNB2 CACYBP CADPS CALCOCO2 CAMK2D CAMK2G CAMSAP2 CANX CAPN5 CAPN6 CAPRIN1 CARHSP1 CBLN1 CCDC186 CCDC85C CCNA1 CCND1 CCND2 CCNI CCNO CCPG1 CD101 CD151 CD164 CD24 CD81 CD82 CD9 CDC20 CDC42 CDH3 CDH4 CDK19 CDK2 CDK6 CDR2 CDS2 CELF2 CENPE CENPF CEP192 CETN1 CHD2 CHST11 CHST8 CHSY3 CIMIP1 CISH CKAP2 CKS1B CKS2 CLCN3 CLSTN1 CLTA CLTB CLTCL1 CLU CMIP CMTM4 CNBP CNMD CNN3 CNOT6L CNTN4 COBL COBLL1 COL14A1 COL25A1 COMTD1 COQ10B COQ8A COX6A1 COX7B COXFA4 CPNE1 CPT1A CRACD CREB3L2 CREB5 CRIP1 CRIP2 CSPG5 CSRNP1 CST3 CTBP2 CTDSPL CTHRC1 CTNNA2 CTNND2 CTSA CTSC CTSD CTSO CYB5A CYP11A1 CYP51A1 CYRIB DAB2 DACH1 DAP DBI DBNDD2 DBX2 DCBLD1 DCLK1 DCP2 DDIT4 DDX17 DDX5 DEK DENND5B DENR DEPTOR DHCR24 DHCR7 DHRS7 DIAPH3 DIO3 DIP2C DISP1 DKK3 DLGAP1 DNAJB6 DNAJC13 DNMT3B DOCK10 DOCK4 DOK6 DPF3 DPP10 DPYD DRGX DSCC1 DSEL DSTN DYNC1I1 DYNLL1 EDEM2 EDF1 EDN1 EDN2 EEF1A1 EEF1B2 EEF1D EEF2 EFTUD2 EIF3E EIF3F EIF3K EIF4ENIF1 EIF5B ELAPOR2 ELAVL1 ELAVL4 ELK4 ELL2 ELOVL6 EMB EMCN EML1 EMX2 ENAH ENTREP1 EPAS1 EPB41L3 EPCAM EPHA5 ERBIN ERC1 ERH ESR1 ESYT2 ESYT3 ETV3 EVL EXOC2 EXOC6B FABP5 FAM110B FAM13A FAM162A FAM168A FAM174A FAM53B FAR2 FARP1 FAT4 FBN2 FBXL7 FBXO39 FCHO2 FDPS FERMT2 FGD4 FGFR1 FGFRL1 FGL2 FHOD3 FIBIN FKBP10 FKBP14 FKBP3 FKBP4 FKBP5 FKBP9 FMR1 FN1 FNBP1L FNDC1 FNDC3B FOCAD FOLR1 FOXN2 FOXO1 FOXP1 FOXP2 FOXP4 FRZB FST FSTL1 FUBP1 FUBP3 FYB1 FZD1 G2E3 G3BP2 GABPA GALC GALNT1 GALNT18 GAS2 GATA4 GDPD5 GHR GJA1 GLB1L2 GLI3 GLIS3 GLRX5 GLS2 GNB5 GPBP1L1 GPD1L GPX3 GPX4 GRAMD1B GRAMD2B GRB14 GREM1 GREM2 GRID1 GRIP1 GRK5 GUCY1A2 H2AZ1 H2AZ2 H3-3B HAGH HAUS6 HECTD4 HECW1 HECW2 HEMGN HERC2 HEY1 HHIPL2 HIC2 HIPK2 HIVEP1 HMBOX1 HMGB1 HMGB2 HMGB3 HMGCR HMGCS1 HMGN4 HNRNPA3 HNRNPDL HNRNPH1 HNRNPH3 HNRNPK HNRNPU HS3ST5 HS6ST1 HSD11B2 HSD17B1 HSD3B1 HSPA12A HSPA2 HSPA8 HSPB9 HTRA1 HTRA3 HYCC1 IBTK ID4 IDE IDH2 IDI2 IFT20 IFT56 IGF2 IGFBP2 IGFBP4 IGFBP5 IHH IKZF2 IL1RAPL1 IL1RAPL2 INF2 INHBA INHBB INPP5F IQGAP2 ISCA2 ITGB8 ITM2B ITPKA JAM2 JAM3 JAZF1 JPH1 KALRN KANK1 KAT2B KCMF1 KCNA1 KCNH2 KCNK2 KCNQ1 KCNT2 KDM5A KDM7A KIAA0040 KIAA1217 KIF13A KIF13B KIF18A KIF21A KIF4B KIFC2 KLF7 KLHL29 KNDC1 KPNA2 LAMP2 LAPTM4B LARP1 LDB2 LDHB LDLRAD4 LGALSL LHCGR LHFPL5 LIPG LMAN1L LMNB2 LNPK LOXL1 LRCH1 LRP12 LRRC42 LRRN4 LSAMP LSM1 LSM14B LSM6 LSS LTBP1 LTBP2 LY6E MACIR MAD1L1 MAD2L1 MAFB MAGI1 MAMDC2 MAN1A1 MAN2A1 MAP1B MAP1LC3C MAP2 MAP3K1 MAPK9 MAPKAPK3 MAPRE2 MATR3 MBD3 MBP MCPH1 MCTP1 ME1 MEAF6 MED12L MED14 MED28 MET METRNL MEX3B MGAT3 MGLL MGST3 MICU3 MIMS1 MLLT3 MMD MMEL1 MOB2 MOV10 MRPS5 MRTFA MSMO1 MSN MSRB3 MTDH MTFR2 MTSS1 MYCBP2 MYCL MYO10 MYO16 MYO1C MYO6 MYOCD NADK2 NANS NAP1L1 NASP NBEA NCALD NCEH1 NDRG1 NDUFB1 NDUFB4 NECTIN1 NECTIN3 NEDD4 NEK1 NEXN NFIA NFXL1 NGFR NID2 NKAIN2 NKAIN3 NKTR NME2 NMI NMRK2 NOP58 NOS2 NPC1 NPC2 NR0B1 NR3C2 NR5A1 NR5A2 NRIP1 NRXN1 NSD1 NSDHL NUF2 OAZ1 OGT OLFM3 OPRM1 ORC5 OSBPL1A P3H2 P4HA1 PA2G4 PAG1 PAK1 PALM2AKAP2 PALS1 PAPSS1 PARD3 PARP14 PASD1 PCDH9 PCGF5 PCP4 PCSK2 PCSK5 PDE10A PDE4D PDIA6 PDLIM4 PDLIM5 PDZD2 PDZD8 PER2 PFKFB3 PFKL PGAM1 PGAP1 PGF PGRMC1 PHF21A PHF21B PHLDA1 PIK3CA PIK3IP1 PIP5K1B PLA2G15 PLAU PLBD1 PLCB1 PLCL2 PLD5 PLEKHA5 PLOD2 PLS3 PLTP PLXNA1 PLXNA4 PMEPA1 PNRC1 PODXL2 POLR1D POSTN PPARG PPIG PPP2R2C PPP3CA PRDM16 PRDM2 PRDX3 PRELID1 PRELID3B PREX1 PREX2 PRICKLE1 PRIMA1 PRKCH PRKN PROM1 PROX2 PRR16 PRSS35 PRXL2A PSD PSME3IP1 PSPC1 PTBP3 PTK2 PTMA PTP4A2 PTPRN2 PTTG1IP PTTG2 PUM2 QKI R3HDM1 RAB11FIP4 RAB3IP RAB5C RABGAP1 RACK1 RAD23B RAD51B RALA RALGPS2 RAP1GDS1 RAP2A RAP2C RAPGEF2 RASA3 RASD1 RAVER2 RBBP6 RBM25 RBM3 RBPJ RC3H2 RCC2 RDH11 REEP5 RELL1 RERG RESF1 RFX2 RFX3 RGMB RGS7 RIMKLB RLN3 RMDN2 RND3 RNF152 RNF19A RNF20 RNF38 ROCK2 RORA RORB RPL10A RPL11 RPL12 RPL13 RPL15 RPL17 RPL18A RPL19 RPL21 RPL22L1 RPL23 RPL23A RPL24 RPL27 RPL27A RPL29 RPL3 RPL30 RPL31 RPL32 RPL34 RPL35 RPL35A RPL36 RPL37 RPL37A RPL38 RPL39L RPL4 RPL5 RPL6 RPL7 RPL7A RPL8 RPL9 RPLP0 RPLP1 RPLP2 RPS10 RPS11 RPS13 RPS14 RPS15 RPS15A RPS16 RPS17 RPS2 RPS21 RPS23 RPS24 RPS25 RPS26 RPS27 RPS27A RPS29 RPS3 RPS3A RPS4Y1 RPS6 RPS6KA3 RPS6KA6 RPS7 RPS8 RUFY1 RUNX1 RUNX2 RXRA S1PR1 SASH1 SASS6 SC5D SCML2 SDC4 SDCCAG8 SDF2 SEC14L1 SEC24D SEC61A2 SEH1L SEMA6A SEMA6D SENP5 SEPTIN11 SEPTIN7 SERF2 SERPINH1 SET SFPQ SGCD SH3BGRL SH3PXD2B SH3RF3 SHANK2 SHISA9 SINHCAF SIPA1L1 SLBP SLC12A7 SLC16A10 SLC16A9 SLC22A23 SLC25A17 SLC25A24 SLC25A29 SLC25A6 SLC2A12 SLC2A9 SLC35B4 SLC35F3 SLC35G1 SLC39A13 SLC44A1 SLC44A5 SLC5A6 SLC7A2 SLCO3A1 SLIT3 SLITRK4 SLMAP SLU7 SMAD2 SMAD3 SMAD5 SMAD6 SMAD7 SMARCA2 SMC4 SNAI2 SNAP23 SNRPD1 SNRPE SNTG1 SORBS2 SORCS2 SPARC SPATS2L SPDL1 SPIN1 SQLE SREBF2 SRSF3 SSBP2 ST3GAL1 ST3GAL6 ST8SIA1 STAR STARD4 STAT1 STC1 STIM2 STMN1 STRA6 STRBP STXBP5L SUFU SULF2 SWAP70 SYAP1 SYBU SYN2 SYNDIG1L SYNGR1 SYT1 TACC3 TAF15 TANGO2 TBC1D4 TBC1D9 TBL1X TBX20 TCF20 TCN2 TEAD1 TET1 TEX2 TGS1 THSD7A TLCD4 TLL1 TLNRD1 TMCC3 TMED7 TMEM117 TMEM132D TMEM14C TMEM200A TMEM200C TMEM243 TMSB15B TMTC2 TNFAIP8 TNN TNRC18 TNRC6B TOMM6 TOP2A TOR1AIP1 TOX2 TPCN2 TPD52 TPM1 TPM2 TPM4 TPST1 TPT1 TRA2A TRAK1 TRAM2 TRHDE TRIB2 TRIM14 TRIM2 TRIM25 TRPM3 TRPS1 TSC22D1 TSHZ3 TSPAN13 TSPAN6 TSPAN9 TTC9 TTYH3 TUBB2B TUT7 TXLNG TXN TXNDC5 TYMS UACA UBA52 UBAP2 UBE2E2 UBE2QL1 UBE2U UCHL1 UMOD UNC5C UNKL UPF1 UPF2 URM1 USP10 USP22 USP25 USP47 USP9Y USPL1 VAT1L VCAN VEGFA VIM VPS13A VSTM2B WASL WEE1 WFS1 WIF1 WIPF1 WLS WNT4 WNT6 WSB1 WT1 XPO1 XPO6 XYLT1 YPEL5 YTHDC2 YWHAH ZBTB20 ZBTB32 ZBTB7C ZC3HAV1 ZCCHC24 ZEB1 ZEB2 ZFP36L1 ZFPM2 ZFYVE9 ZMYND11 ZNF423 ZNF462 ZNF536 ZNF593 ZNF827 ZP3 ZRANB1 ZSWIM6
